Paper: PMC5979006 (part 1 of 2)
Source: Rummagene, which extracts columns of genes from supplementary tables. Genes are given as human symbols even where the study used another organism, and not in the table's order.

Column: pbio.2004194.s010.xlsx-Fig5a-Proteins
Caption: CD69 to be significantly down-regulated in both Th17 and iTreg cells (Fig 5A and **S5 Data**)  The log fold change values of selected proteins and mRNA DE in Th17 and iTreg cells in comparison with Th0 cells and Th17 compared with iTreg cells, related to Fig 5A.DE, differentially expressed; iTreg, induced regulatory T; Th0, T cell receptor–activated helper T; Th17, T helper 17(XLSX)  Click here for additional data file
Genes (9): CD69, PSMB5, CD101, VIM, SMYD3, ENO3, NFATC2, JUNB, FOXO1

Column: pbio.2004194.s007.xlsx-Fig2b_c_d_S2aFig_Th17_vs_Th0-Symbol
Caption: detected only in Th17 cells and not in activated Th0 cells (Fig 2A and **S2 Data**)  Lists of DE proteins in Th17 versus Th0 and iTreg versus Th0 and pathways from pathway enrichment analysis, related to Fig 2 and S2 Fig.DE, differentially expressed; iTreg, induced regulatory T; Th0, T cell receptor–activated helper T; Th17, T helper 17(XLSX)  Click here for additional data file
Genes (950): LGALS1, COXFA4L3, AMPD3, GLO1, PXN, PSTPIP1, RIPK1, MSH6, APMAP, PDE6D, RBBP6, KIAA2013, PPME1, H2AC20, ATP2B4, PRAF2, AIM2, PCCA, PDE5A, GALNT7, NAA30, LRRC8C, TUT4, NDUFB11, CIAO2A, ARF6, RAD50, CTSE, DNAJC11, IRAG2, LMTK3, CBR1, CCDC134, ACAD10, NIPSNAP2, JUNB, SLC25A20, RPL26, RASA3, DCTN3, RMDN3, CLP1, HLA-A, COLGALT1, UCHL3, NFATC2, PDXDC1, RPS15, SUMF2, DNMT1, ACP3, UBA1, GIGYF2, ERP44, RACGAP1, DCUN1D1, RBM14, CAPN2, ITGAV, INPPL1, CDK5, CNPY4, RPL4, IL4R, ALCAM, APIP, SELENOI, CD9, SCIN, CASP6, GATM, ENO3, LNPEP, FHAD1, NAB2, SEMA4D, RFK, PRKAG1, PDIA4, ACYP1, SEC11A, SLC38A10, GPATCH8, UGGT1, UAP1, GPR107, CLUH, HLA-E, SIDT2, EIF4EBP1, BASP1, ISG15, B4GALNT1, ARHGAP25, TAP2, YIF1B, LPXN, ATP1B3, CERS5, SLC38A1, CHUK, UVRAG, PTPN23, SEC61A1, IQGAP2, ATP6V0D1, DDX47, RPN1, VPS41, ARRB2, CHMP5, GOSR2, TOMM20, P4HB, LIPA, UQCRQ, MT-ND4, NCBP2, TPI1, TOR1B, CKB, S100A9, VIPAS39, STAP1, NUP155, TBC1D13, NUP188, RAB21, SSBP1, TFIP11, TGFB1, OSGEP, XRCC1, CYB5B, PACSIN1, SAFB, HNRNPM, CCDC47, TIMM23, PIGK, PCCB, PTPA, DIDO1, MANBA, MTCH1, STX6, STARD3, DERL2, PTRH2, CARMIL2, NUDT2, ERGIC2, GOLGA7, YME1L1, SPRY1, ERP29, NIBAN2, PIGS, LMBRD1, NFKBIB, TM9SF4, RBM10, ADSS1, MRPL15, UTP23, COTL1, GPATCH11, SFR1, ANXA7, BABAM1, ANAPC5, CIAPIN1, NUP160, SLC4A8, JAK1, MESD, COMT, PEA15, RCN1, PECAM1, TMCO1, DOCK10, NIT2, SELENOK, EMC7, UFC1, TNFRSF18, BCAP29, CEP152, EPHX1, MAN1A1, BPNT2, STT3A, RMDN1, EML3, TM9SF1, CRTC3, CCDC93, KIF23, RASGRP2, ROMO1, CHM, VPS53, RBBP9, LSM14A, ABI3, PAM16, SLC25A11, SMAD2, PGM1, LMAN2, RPS19, ATP6V0D2, DNAJA3, ARIH2, DIS3L, ACSF2, SSRP1, PTK2B, SNX12, NSMAF, NECAP2, RTN3, RAB3GAP1, SLC7A1, RNASEH2A, PFKL, STX8, UIMC1, RPL17, NKIRAS2, COQ7, MAP4K4, TOP2B, DNAJB12, TOMM22, TMEM165, CDK2AP1, NUTF2, ILK, RBPJ, HAT1, VSIR, CANX, STOML2, CDKN1B, EPS15, LACTB, ERO1A, NDUFC2, DNAJC15, NOL9, CLASP1, DPP9, POLR3C, WDR12, TOMM40, PFKP, AKT2, C19orf12, LYZ, UROD, GLE1, TRAPPC5, QTRT1, ZDHHC20, ACIN1, CNOT11, TMED2, THBS1, CNPY2, INTS14, RRP1B, RIOK1, ITGA6, TMED9, TFRC, WDR89, FRG1, DICER1, IL2RG, ERGIC1, NDUFB10, DGUOK, WDR5, CDC123, ALKBH5, POLD1, SRSF10, IGF2R, EMB, UQCRB, MAK16, WBP2, HSPA13, AHR, STAT3, SSR3, SAMSN1, TPP1, CLPP, LANCL1, NFKBIA, SURF2, SRSF1, YTHDF3, SCAMP2, GPD2, SMAP2, PARL, CLPTM1, CAPG, ARHGAP27, ABCB7, MAP4, LXN, CRELD2, ATL2, YIPF5, PIK3C3, PANX1, NDUFB6, TMEM87A, GSN, GHITM, GRAP2, SYNE2, SFXN1, MICU1, HM13, CEPT1, AP1G1, MDP1, UBP1, EDC4, ZYX, ACAA2, ECI2, SLFN5, STK38, ECI1, ATP6AP1, BSG, PON2, DFFA, MTFR1L, LRPAP1, ARAP2, VKORC1L1, CYTH4, UBTF, TIMM22, TRAPPC12, CYP2S1, PGM3, BANF1, NMT2, ATP5PF, FAM3C, FDFT1, ITM2B, ATP5F1A, RPL7L1, ASRGL1, HP1BP3, CBX1, ATP9B, FKBP1A, HELB, RPL15, PLEKHF1, RSU1, HACD2, HCLS1, TAPBP, FAM133B, ABHD17B, HEXIM1, PRKCSH, CD5, NELFE, PGAM1, SERPINB1, CCNB1, HSP90B1, HSPBP1, DLST, EMC3, KCMF1, GLOD4, GRPEL1, DNAJC10, ATP6V0E1, TIMM9, UQCRHL, CHD2, MLEC, TTC23L, SPTLC2, BCL11B, EPB41L2, HNRNPUL1, FGG, HNRNPLL, ARL6IP5, MTHFD2, C11orf68, CEP97, CLK3, CCAR1, DCAF8, ATP6V0A2, MAGT1, GPALPP1, CST3, CSNK1A1, LRRFIP1, NUP210, CD82, COX5A, SLC25A32, PYCARD, PEBP1, TMEM70, HELZ2, MYD88, CALU, TAP1, OAT, MT-ND3, FSCN1, SKAP2, CARD19, CPOX, STX4, GNG2, NUCB1, FKBP2, ITM2C, COX7B, SMPD4, DPM3, NDC1, CYP51A1, TM9SF2, POLD2, BAG1, MAN2A1, RAB11FIP2, DPY30, KLF13, IL17F, PPIA, FKBP15, MYO18A, VKORC1, WDR6, ATP5MF, TIMM17A, PEX11B, MYEF2, MT-CO2, ME2, GNG12, UQCRFS1, MAPKAP1, GALM, NSF, SPCS1, GDE1, MCM5, NUDCD3, OSTF1, ATP5PB, SFSWAP, SSR1, ADPRS, PSD4, DHODH, UTP25, ADARB1, COX4I1, HTRA2, PPP1R8, FHL3, YIPF4, YPEL5, SPCS2, SATB1, CCNT1, FGD3, PRXL2A, QRICH1, SQSTM1, THYN1, CNOT2, BACH2, MICAL1, GLMP, APOOL, CD200, ACSL3, CCNH, RORC, HSD17B11, LYPLA1, TOP2A, RTN4, GFM1, RNF213, CORO2A, PLCG1, CHMP4B, TSPAN14, LRCH4, KIF11, EEA1, VPS13C, TOR3A, EXOG, ATP13A1, PPP1R18, LDHA, RIC8A, LARP7, NDUFB5, UBR5, VWA5A, TMEM33, GSTO1, HPS5, DMAC1, PARP1, CD81, ESYT2, RSL1D1, PPP6R3, ANXA5, PCYT2, GDI2, PLGRKT, BCL2L1, ATP5F1D, RPS6KA1, NDE1, SLC7A5, TAF6, GUSB, PPIB, CTSS, PDE4DIP, CNN2, CCM2, NDUFB2, CSTB, CNDP2, FCHO1, MALT1, EXOC5, KRTCAP2, ACOT13, TRRAP, TRAPPC11, ERMP1, ATP5F1B, EXOSC3, PACS1, CD47, SDF2L1, MINPP1, CDS2, MARS2, DNAJB11, LAMP1, BRAT1, ITGB3, SMARCD1, ABLIM1, MRPL39, NUP98, UQCC1, ATP6AP2, NAGPA, ERBIN, CDK5RAP3, ELOVL5, TM9SF3, CHLSN, NUP50, ISG20, RER1, CBX5, HEMGN, PIK3CD, SLC12A7, PHB1, ITGB7, PML, SELENOF, RABEP2, ISYNA1, STAM2, STAT1, SEC61G, VMP1, UQCRC2, FAM3A, FOXO1, ZCCHC8, CST7, JCHAIN, ADISSP, NGLY1, ARL6IP1, IFIH1, POGLUT1, XAF1, ATPAF2, MPO, SIK3, H6PD, CD74, ANXA6, NT5C3B, PYM1, C12orf57, NPC2, PLAC8, ETV6, NT5C3A, BCS1L, KEAP1, CRIP1, DGCR8, OSTC, SLC39A7, TBCE, IPCEF1, SPTLC1, SLC1A5, TTC27, GPR68, PCNP, LGMN, PGLS, GLIPR2, ZC3H11A, FUNDC1, SLAMF1, TXLNG, ORMDL3, HLA-DQB1, CTSV, REEP5, QKI, TMED5, MPDU1, UCK2, AKAP8, EEF1AKMT1, MYH11, TXNDC17, PSME2, CLIC1, CTPS2, ARHGAP30, CTSG, SNAP29, FUNDC2, DNAJC3, B2M, CD69, KIN, MED21, VAV1, PLP2, PHB2, F13A1, DNAJC17, CYP11A1, RPL31, PRDX3, OAS3, TIMM10, SNX2, PGP, CRKL, ABHD11, TMA7, STK39, CCS, SNX6, SASH3, TBCEL, SCAMP3, NSMCE2, COA3, SLC4A2, EMC8, RPS29, FAM162A, SWAP70, RGN, CTSB, TAPBPL, ADI1, SON, DPP7, TGM2, UBQLN2, MCCC2, RAD21, PPP1R2, EIF4A2, RRM2, NDUFB9, NCLN, ARRB1, RPL8, STARD10, EIF4G3, CD4, EIF2D, HACL2, ALDOC, PKM, CD101, DIAPH3, IRF2BP2, CCDC90B, SPIN1, TUBA1A, EBF2, RBM19, MTX1, PGRMC1, PDCD4, LYPLA2, SNX9, PDIA6, GALNT2, EML4, CDKN2AIP, AARSD1, HSPD1, BAZ1B, STK24, NCEH1, IKZF3, BIRC6, DDRGK1, DHX40, SSR4, USP16, KHSRP, DENR, MANF, ADGRE5, TMEM62, CD44, TMED10, PSMB9, NR2C2, UBAC1, EMC2, ITGB1, CPD, EMC1, VAT1, STOM, SLC25A17, UBE2O, SIT1, MNAT1, SMDT1, TOR1A, GANAB, STAT5A, TMEM11, TRAP1, GLRX, TIMM17B, CTSW, FABP5, NUDT18, NOSIP, TMEM14C, DDOST, CCR7, TMX2, CHCHD6, SQLE, RFTN1, TNFRSF4, GALNT1, SYNRG, CYC1, GLUD1, CIRBP, CYRIB, LY9, CALR, GSTK1, FH, TOE1, EIF4H, PGRMC2, TRADD, ATP5PO, ARMC8, MFGE8, SLC25A13, ATP5PD, ATP1A1, HNRNPA0, LETMD1, HSD17B12, CHCHD3, GRHPR, M6PR, NUP107, NELFA, NDUFB7, COX6A1, FAM131A, MAPK11, WBP11, TMEM43, CTBP1, PAIP2, REXO2, UBFD1, ZNF414, ERAP1, RETREG3, GALK2, VDAC2, SCPEP1, MFSD1, H1-2, COQ3, LEPROTL1, SKIC8, SLC25A3, CAMK1D, RCSD1, POU2F1, UQCRC1, PEX19, TAX1BP1, STK10, ALOX5AP, STAG1, TMEM109, VAC14, GPSM3, NDUFS3, SYNJ2BP, ITM2A, SH2D1A, IMMT, PF4, IFIT1B, TLE5, ELF1, ORMDL2, AGK, PSMB10, ADPGK, LACTB2, NAT1, RBM3, PANK4, XPNPEP1, MYDGF, CLPTM1L, CERS2, TFAM, CNOT7, RILPL2, FYB1, ALB, HYOU1, ECD, ANXA1, DEGS1, ELP2, LYAR, PAFAH1B3, PPT2, PDIA3, LTN1, DDX3Y, GIMAP1-GIMAP5, MTSS1, SUN2, HSPE1, STAT5B, SIL1, ACADM, PLIN3, PLAAT3, HSPA5, ZNF281, ATP5MG, KLHL22, MICOS10, LMAN1, ICAM1, DLD, SART1, GIT1, FNTB, HEXA, IGFBP4, IL27RA, ENPP4, CC2D2A, ATP2B1, TMX3, SEMA4A, CRADD, ZMPSTE24, NCSTN, PSMB5, TRPV2, MDH2, JTB, B3GNT2, PRMT3, UQCR10, NDRG2, PRKCA, PICALM, CA2, MT-CO1, MOB4, ATP5F1C, GGACT, CTSA, RPL14, GPX4, SETD7, ISG20L2, MTR, RPL39, ADPRH, TXNDC5, AIP, CD274

Column: pbio.2004194.s008.xlsx-Fig3a_Th17_vs_iTreg-Symbol
Caption: Th17 cells, and 973 proteins were expressed higher in iTreg cells (Fig 3A and **S3 Data**)  Lists of DE proteins in Th17 versus iTreg, pathways from pathway enrichment analysis and proteins for network analysis, related to Fig 3 and S3 Fig.DE, differentially expressed; iTreg, induced regulatory T; Th17, T helper 17.(XLSX)  Click here for additional data file
Genes (1931): SURF2, PSMD7, TXNL1, ARGLU1, EFHD2, SH3GLB1, TRMT1, PSME1, ACACA, FAR1, FKBP3, STK17B, SLC25A22, SELENOK, LPXN, RPA1, ARHGAP30, SART3, HNRNPD, EML2, ECI1, FKBP2, STAP1, NDUFB6, CHERP, KIF1C, RAB43, RARS2, PPP2R2D, RABEPK, RASA3, DARS1, HEXB, NUBP2, GSS, HNRNPU, IARS2, XRCC5, RPL26, STMN1, UNC45A, NELFB, EEF1G, NDUFA2, FNBP4, MYO9B, ESYT1, TOM1, RPL23, DYNC1LI1, IKBKB, TBCEL, HEXIM1, MICU2, IVD, SEH1L, RPS4Y1, PAIP1, ACTB, UROD, TUBB, TRAFD1, TNFRSF18, RPS28, GLRX3, GIPC2, LPCAT4, NUDT21, UBE2C, ADSS2, GNL1, HSPH1, RPS20, MRPL49, MRI1, GNAI2, FOXK1, ADGRE5, PARP1, NAMPT, RTCA, PSMB10, LRRC47, CDK1, PDIA6, IKZF1, S100A6, LIN7C, PYCR2, SPC24, ACTN1, PSMC4, FOXO1, FUNDC1, OGA, LAMTOR1, COX6B1, TXN, TRIP12, CUTA, TTC7A, MPI, ALKBH5, NFYB, CCNT1, CASP6, PEX14, SLC25A13, FH, YY1, SNRPD3, EIF2S1, GCSH, GCDH, PDIA4, GLIPR2, CHCHD2, EIF5A, NOP14, RNF121, ENPP4, MAP4K4, LASP1, RPL18, MACROH2A1, DKC1, ZNF414, NDUFA12, SLC25A3, NSFL1C, SRP14, PADI2, BZW2, NDRG1, DFFA, NIBAN1, PRKACB, SLC7A5, ECD, FBL, HMGCL, SRP19, PPP2R1B, MAT2A, SNX1, PHGDH, ELAVL1, RTCB, CTU2, EXOSC6, PMVK, ATIC, MOV10, PAPSS1, ADARB1, LTN1, ABCF2, HDLBP, MCM4, ANKRD44, TIPRL, PUS10, NIT2, CNOT9, NDUFS7, C16orf54, TOP2B, ARRB2, PSMD4, UQCRB, RPS5, CCR7, OCIAD1, EZR, GRAMD2B, HSPA4, RHOT1, LAD1, P4HB, ACOT13, THOP1, DCPS, S100A9, HMGN1, CTC1, NOAZFP, NAT10, NSL1, WASHC4, MCM5, CSTB, IMPDH2, CSTF3, MPST, CS, PIP4K2C, PPWD1, NCLN, SNU13, MCU, LSM14A, NUP88, RPL28, DDX17, ACO1, ISY1-RAB43, TES, SSBP2, NXN, TXNIP, ERMP1, B2M, SERBP1, STRN3, EMC2, TDP1, BCCIP, CR1L, PMM2, RANGAP1, CYP51A1, PRPF8, EHD1, USP39, FANCI, HNRNPM, VPS37B, SMYD3, FKBP4, AHCY, PPP6C, UQCR11, CNN3, DDX49, LMNB2, CA2, NDUFA8, RNF20, LGALS9B, ACADVL, DNPH1, LACTB, FXR1, SSR1, PSMD9, MTX1, KYAT3, GNB2, ARPC1A, DDX1, EXOC8, RHOT2, GIT2, IGF1R, CDK2, ITPK1, ABI3, PDCD6IP, CYB5A, CAST, PDP1, AARSD1, RRP15, NDUFA9, NUB1, SIPA1, PCID2, TXNDC17, STXBP5, MRPS26, CNOT3, NDUFA13, PIH1D1, HDGF, KPNA4, SLC3A2, SGPL1, LARS1, ARAP2, OVCA2, RFX1, SUB1, RAB27A, CCAR1, LARP1, H1-3, OXCT1, C19orf12, DPF2, ARHGEF1, RORC, CTSA, TIMM44, GIT1, TREX1, DOCK11, MCRIP1, ITGA6, COMMD9, CCT2, IPO7, NFKBIA, CDC27, AKR1A1, VIM, NTAQ1, VPS25, DIP2B, UBR5, LAG3, CTSD, RBM39, P4HA1, TP53RK, SAFB, ECHDC1, HK2, GLUD1, PPP4R2, NFU1, RPL9, CCT3, ADSS1, RAPGEF2, SLC2A3, CHORDC1, GHITM, COPG2, ZC3H4, PSMA4, PDIA3, NDUFC2, NARS1, DPM3, CST3, NDUFS2, RPL8, ABLIM1, PRKCSH, SLC16A3, ACOT9, IRF4, THOC5, RER1, TTC38, NDUFS1, INPP4B, NELFCD, TJP2, LAMP2, LUC7L2, RPS3, MT-ND2, PRPS1, DNTTIP2, AP3S1, F13A1, GMFG, CD2BP2, UBA1, YBX1, ITM2A, PMPCB, RACGAP1, CTLA4, TXN2, IL18R1, RFTN1, ATPAF1, GLO1, ZW10, HSPE1, SNX27, BACH2, DDI2, MYO18A, GOT2, ATP5F1B, TAPBPL, ELOA, NCAPH, AK4, TOMM7, PELP1, KIF15, RIPOR2, HNRNPAB, PFAS, UBR7, PGAM2, NPC2, AHCYL2, EIF4B, PANK4, BAG5, EHD4, RPS10, LIPE, CRYL1, CAMK2D, PRDX1, IDE, TOR1AIP1, THOC1, NCAPD2, MTSS1, PPM1B, PCBP1, SMARCD1, FUOM, NDUFAF2, RPS6KA3, VAMP8, C11orf58, SYNE3, NUP50, USP4, TCP1, RABGGTA, TSPAN6, ACTR5, PSMA2, YIF1B, HNRNPF, RGS1, GNPDA1, PACSIN2, TMEM214, DEK, GLOD4, TCOF1, AGTRAP, CACTIN, FLNA, INTS6, RBM27, RPL35A, CAPZA2, CARS2, CEP55, TRPV2, RRP8, ATP5MF, HLA-DQB1, C2orf68, GM2A, STUB1, CCDC22, AKAP8L, SMS, ILF3, TBL1XR1, ASS1, MSH2, DTYMK, COIL, LPCAT3, HOOK3, KHDC4, VKORC1L1, S100A13, NT5C3A, GRHPR, CROT, IL2RA, SYNJ2BP, MTAP, SRSF7, RUNX1, PHF6, ZAP70, DCTN3, DNMT1, FUCA1, STK38, PNN, NDUFA11, GSPT1, RAB21, NAPA, NDUFA10, HDHD5, RAP1B, ATP6AP1, TBC1D10A, CAPRIN1, HDGFL2, GTPBP1, SCAMP2, ECHS1, TSFM, MRPL16, ATP6V0D2, MRE11, RPS18, SRD5A3, SERPINB5, NDUFB11, NUP37, XRN1, PPP3CB, GBP3, DNAJC9, EPB41L2, PSIP1, IAH1, CYP11A1, EFTUD2, GLMN, BRAT1, SNX6, MFGE8, RPS9, USB1, SFXN1, WDR1, KANK3, LRCH4, LSM6, CYFIP1, NAB2, CSDE1, CD5, NPC1, SYPL1, NCDN, PFN1, HLCS, NHERF1, RUVBL1, ANXA5, SERPINB1, KHDRBS1, SEC61G, HCLS1, PRKAR1A, UGP2, H2AX, PSMA1, SAP130, HADH, RPP30, MPC2, CD44, LSM2, ILF2, GATAD2A, PSMG4, PSME3IP1, PSPH, PHYHD1, SLC25A5, CD3D, AP3D1, PGM2, MRPS10, TRIM33, INPPL1, HMMR, MIF, APEH, PSMA5, GMPR2, DIMT1, GSDMD, LIG1, CCT6A, DYNLL2, THY1, PRKCA, SCAMP3, BRIX1, SCFD2, ZGPAT, MCM3, KIF2A, RWDD1, CALR, GOLGA7, CPOX, OSTF1, REXO2, CDK11A, ATPAF2, HNRNPDL, ACP3, PPT2, MRPS30, AGPAT5, CKAP2L, PTPN9, FLOT1, SRPRB, ANXA2, PIN1, PPP6R1, RBM3, HSD17B11, MEMO1, SMC4, UXS1, VPS28, SF3B3, LEPROTL1, NMI, ART4, TRIM23, HDAC1, SGTA, ZWINT, SLC25A10, CFDP1, IL27RA, SNRNP70, ACP1, TPP2, PSMD12, AGFG2, RETREG3, GABPA, TRRAP, SATB1, EDC3, RPL18A, CIRBP, PSME3, EIF3J, KIF11, CACUL1, NEK7, UNC13D, STAT3, LBH, DUS3L, RPL30, MINPP1, PGM2L1, VRK2, PCK2, CELF2, PTRH2, ACTR1B, SBNO1, MAPK11, MPP1, MED15, CRLF3, PDLIM4, PBDC1, GRPEL2, CMPK1, NOP9, PARP14, ARF5, SSRP1, CDC5L, SERF2, IRF3, RBM4B, IST1, CLP1, DECR1, BIRC5, ISG20, RPL5, HSP90AA1, REX1BD, SLAMF1, EXOSC3, DIABLO, TMA7, RNH1, AAAS, FOXP3, RABGAP1, SH3BGRL, RPL13, CPT1A, ATG5, IFI35, FKBP1A, PTTG1IP, AURKA, BTF3L4, ANKRD17, ALDOC, DNAJB1, LSM3, CNPY2, FLII, MPO, PITRM1, PDPR, CARS1, DERL1, YTHDF1, CTH, CHP1, TMCO1, TNIP2, NT5C2, TUBA1B, SF3A1, PHAX, TARS1, POLD1, RAB18, IL2RG, CALU, SMARCB1, TLE3, NAT1, TSSC4, SAR1A, RHOG, KARS1, SFXN3, GNAI3, PTPN18, USP5, VARS1, PPP1CA, DNAH17, DPM1, CAPN2, DNPEP, NME1, STAT1, FSD1L, CCDC51, NT5E, BCAP29, MAPK14, PIGS, PSMB4, EIF1AD, GATM, TTN, XDH, HACD3, IZUMO1R, SEC31A, NDUFS4, SH2D1A, LY9, TGM2, UTP3, PLS3, GBP2, USP16, VPS26C, COX7A2, MYL6, CD247, MDP1, NSDHL, CDK6, PARVG, TRA2B, SMARCA4, CD3E, NEDD1, SCRIB, ATP6V1D, KIF4A, RCC1, ECH1, PDLIM2, AKT2, MYH9, WDR11, ATP1B3, HUWE1, SLK, SRPK1, DRG1, RNF40, CCT7, SMARCE1, DHODH, GGA1, SLC75A1, ITGAL, DLG1, DTD2, CDC73, KPNA2, STX8, PECAM1, ABHD10, PLD3, NAA10, SERHL2, DOCK8, EDF1, NFKB1, MT-ATP6, ITGB7, NSF, VAT1, POLR2E, DNM2, YTHDF3, RPS25, SEC22B, MIX23, DGUOK, RPS21, COX5A, CUL1, UPF1, RPL27A, SIGMAR1, RABGAP1L, ABHD14B, SIL1, TRIP10, FARSA, WDR89, COMMD8, WDR12, RPL10A, CPNE1, USP7, WNK1, VASP, RAB8A, ZDHHC20, ACYP1, EEF2, HINT1, UIMC1, HM13, ECPAS, DDX5, YPEL5, FTL, PCYT2, RAB3GAP2, RILPL2, NDUFA7, SOAT1, TUBAL3, RPL7, SLC1A5, TBL2, NEMP1, ICAM2, RASSF5, SEPHS1, NOC3L, LAMTOR2, NDUFV1, H1-0, ATL3, PPID, GTF2E1, FASTKD4, MAPK3, RBM5, AGA, IER3IP1, PCCB, UQCRC1, SMARCC2, PGLS, PPP6R3, YWHAH, PTGES2, TRA2A, TIMELESS, NSMCE3, SLC7A1, CARM1, LMAN2, CORO2A, DDX27, CYP2S1, MT-ND3, INTS10, SLC38A10, PSMB9, ADAM10, STMN2, CLASP2, CD4, STAT2, SFPQ, SCYL3, DHX8, NDUFS3, HNRNPK, PEPD, PHF5A, INPP5D, GTF2A1, IARS1, EMB, SCLY, DNAJC15, HIKESHI, CCNB1, SPC25, CHAF1A, SYNE1, CEP152, COXFA4, LRRC59, RPLP0, MSN, FDXR, LDHA, MRPL2, HLA-A, YBX3, MAVS, RPS16, DDB2, ISYNA1, COPS7A, NME3, TMED5, ERAP1, ATP6AP2, SLC44A2, ALDH16A1, RDH14, ATP5PD, RPS26, ATP5PB, TUBB4B, DAD1, DEGS1, SH3PXD2A, PCBP2, ME2, CTNNBL1, RAB11FIP2, PYGB, HEATR3, PPTC7, SUOX, SH3GLB2, RAD23B, UBQLN4, KIF22, JPT1, BCL2, NHP2, SACM1L, CD84, SNX9, TNIP1, BOD1L1, FAM3A, KBTBD11, DNAJA1, COPA, PPIF, CPNE3, APOBEC3B, NAA16, SMC1A, EEF1D, ACADS, PDK3, CD2AP, DDRGK1, CLTC, AKR1C3, AP1G1, SNRPF, GINS3, TIMM17A, CXXC1, TEX10, EIF4A2, ARL8B, PRPF40A, PDCD10, TOMM20, CAB39, HSPA9, CBLB, KIF5B, SNAP23, PSMB8, CDC50A, TBCA, POR, PDCD6, LGALS3, TAX1BP1, IL16, SEC61B, PACSIN1, MGAT1, ANXA6, PRPF3, NAA25, PRPF31, ARB2A, NOSIP, CD101, DNAJC10, CDK4, LYAR, DDX46, NDUFS8, PSAP, DCUN1D5, BCAT2, RPL13A, NEFH, HMOX2, RAB11B, HACL2, GNL3, CEP250, NDUFB4, MT-CO1, MMS19, POGLUT1, LONP1, SRSF2, MAP3K5, NR3C1, AK2, RBBP6, EEF1A1, H2AC20, TMEM43, TUBG1, CRIP1, OTULIN, SBDS, OGT, PUF60, CARD11, PSMD14, RASSF2, NDUFB2, CIAPIN1, OSBPL11, NDE1, CLYBL, IPO4, EMG1, STOML2, EPS15, CASP1, GNE, TPR, TM9SF4, WBP2, GSK3A, UQCRQ, CAT, TRIP13, ELOVL1, TTC39B, OGFR, GNG5, SAP30BP, NOL7, COX7B, GIMAP1-GIMAP5, COTL1, ETFB, NT5DC1, AGO2, MYO1C, SLIRP, LTA4H, ATXN2L, TAPT1, PIGT, PUS1, ADI1, ACSL5, DCTN2, BCL10, RPL11, ZFR, ATP5F1A, REEP5, CHMP1A, CTBP1, CMTM7, NUTF2, BSCL2, NDUFA6, STK39, DLGAP5, DHCR7, ADK, GPI, AGFG1, FECH, ASPSCR1, MAP4K1, CTDP1, CUL4A, PRMT5, FBXO2, ATAD1, PRKACA, ATAD3A, PPP1R18, SF3B1, PKM, RBM10, NVL, TAB1, HABP2, GADD45GIP1, VDAC2, DCAF8, RABGEF1, PIGU, SARNP, CACYBP, LIMD2, PDS5A, VPS53, PDE6D, PEA15, AHR, UBE2V2, RTF2, EIF4A3, PRDX3, RPL12, SF3B6, STX4, INTS13, RSU1, DGLUCY, GIMAP4, MDH1, TERF2, RIDA, DDX39A, UBASH3A, PFKL, NENF, RAB14, NDUFB7, TACC3, ST13, WDHD1, TIMM10, COXFA4L3, CLIC1, GNG2, RBM12, CDIPT, RUVBL2, TKT, DNM3, LANCL2, PTPN6, SDR39U1, SBF1, NDUFS6, GUSB, MT-ND4, CUL4B, TOMM70, ZNF326, CASP3, TPI1, EHD3, LAMTOR3, CKS1B, DNMT3A, YWHAZ, ADAT3, GUK1, LYPLA2, RTN3, NGLY1, SIDT2, OXSM, CD3G, PQBP1, MYO1F, HTRA2, CASP8, TPP1, ZMAT2, ATP2A2, SQOR, RAB5C, ACADSB, ATP2B4, ALOX5AP, PAPOLA, GSK3B, RPS6KA4, UBLCP1, AACS, MICAL3, PTPRC, TRAF6, SAMHD1, PURA, XRCC6, RGS14, JUNB, TOMM34, PIK3C3, SH3BP1, DDX47, JAK3, PAF1, C1QBP, NPEPL1, PHB2, LSS, DERA, DHRS7, ACO2, MRPS5, CTSE, CNBP, UBXN7, AHCYL1, CIAO1, ADA, BOLA1, TWF2, SQLE, GPATCH11, EIF3I, TM9SF2, PSMB3, CTSW, ERH, RAB37, H2BC12, ACTR1A, KIF2C, PTPN7, CPSF3, UBE2V1, METTL16, EIPR1, CCNH, EXOSC9, XRCC1, TSPAN14, VTI1B, UTP20, TUBA4A, FIS1, TMEM50B, RANBP3, ADD1, PRKD2, CD81, JAKMIP3, SET, PRPF38A, TCEA1, MRTO4, EXOC3, ELOVL5, SYNGR2, RBBP4, FDPS, MT-ND5, PLAA, SCP2, POLDIP3, FAM133B, MRPS31, EIF3K, SNRPA1, PPP1R10, HIBADH, CHST12, BYSL, TPM3, PWP1, MAD2L1, HIGD2A, PAM16, COX7A2L, STAT6, NUP160, APOB, AMPD2, EXOSC10, PRRC1, RAD51, CLDND1, KLF13, POLR2H, ERLIN2, TRIM26, GNA13, PPP4R3A, WDR18, UTP25, YTHDF2, ARL6IP5, IQGAP1, GRAP2, CD2, SUMO2, U2AF2, NUDCD2, POLR1A, LGALS1, SURF4, RMDN1, YARS1, SRSF3, GRPEL1, IGFBP4, TCERG1, SCFD1, ESD, TRIM6-TRIM34, FRG1, IKZF3, ACAA2, CTSV, EMD, LMBRD1, C11orf98, SNRPB, LBR, MANF, CDKN2AIP, DHX30, HSPD1, ACSL3, LCP2, SCPEP1, GSTO1, PYCR3, OAT, RALY, CLPTM1L, CSTF2, CYTH1, PLSCR1, SPAG9, CANX, RFC1, ATR, ATOX1, IL17F, VPS35, DNAJA2, PRUNE1, STAMBP, MTDH, STT3A, ARL6IP1, HPRT1, ALDH2, GFM1, RTF1, PC, TRIM56, ANAPC5, TGFB1, NLE1, ASNS, MAP4, CAD, NAXD, SNX5, NDUFAF7, CLTA, STING1, CPT2, CLIP1, CLPTM1, RRAS2, SLC35A1, DCTN1, AEBP2, SAE1, RBBP7, TPD52L2, CAPZB, GSR, SF3A3, TAGLN2, CYTIP, NAXE, GAPVD1, LMNB1, PDK1, SUCLA2, PTGR3, MYBBP1A, LNPK, MALT1, KGD4, ADPGK, HSP90B1, NUDCD3, PDCD11, ARHGEF6, TIMM23, MCTS1, PDCD4, AMDHD2, CIB1, PSMB5, ZC3H12D, ACADM, GBP4, RAB35, ARHGAP25, HEXA, PPP1R7, DNAJC3, CASP7, SEL1L, ETFDH, MCM7, GMFB, KAT7, ARMC1, RNPEP, SART1, DGKZ, SELL, HP1BP3, ETV6, SLC38A1, PCNA, PGM3, POLA1, POLR2B, PSTPIP1, SND1, SRRT, DYNC1H1, CEP97, CD28, RBMX2, TSLIG1, PRKCB, DIS3L, THEMIS, PRPF4, RPLP2, CAPG, TMX2, HSPA8, CDS2, COG2, EBF2, EXOSC4, TK1, NDUFB9, UQCR10, CRTC3, PYCARD, RRAGC, VBP1, MT-CO2, GOT1, TAPBP, LETMD1, PRKAA1, PSME2, VPS36, TIMM9, MAPK1, IMP3, UGGT1, SH3BGRL3, C9orf78, TRIM21, UBE2M, EP400, CAPZA1, INTS7, SMARCA5, RAB9A, LGMN, NOL9, SRSF6, C1D, REL, SMC3, PRDX2, MECR, RNF114, UQCRFS1, MYL9, UCK2, ELP2, TUBA1A, OSBPL2, PPP2R2A, HCFC1, NDUFV2, DDX21, ABHD11, TBC1D1, RPL4, PSMB6, RPAP1, CLUH, FUBP1, CKB, BPNT2, LAMP1, UBE2A, DRAP1, BDH1, BIN1, FLNB, FAM107B, TALDO1, CPD, DIAPH3, MAN2A1, EMC10, UFM1, MAX, RUNX3, SQSTM1, MNT, MAPRE1, UQCRC2, SDHA, GBA1, THUMPD1, SAFB2, PLEC, DLST, PML, CTCF, ALDH18A1, PMPCA, EIF1AX, FNBP1, THBS1, SRPRA, STX11, CDK5, PAFAH1B3, CNDP2, TIMM8B, FRMD8, VPS29, ENO3, DLD, UBTF, RCSD1, SSBP1, UBQLN1, CDKN1B, PTBP3, GSTM5, SUPT16H, STOM, TLN1, VPS13C, NIPSNAP1, CD47, PIP4K2A, KIFC1, CYB5B, MDH2, TECR, SLC16A1, RAC2, ANXA3, ACLY, TSR1, IL2, MCM2, ARPC5, NUP85, RBM26, RRM2, CCS, RP2, DSTN, EVL, ZNF207, FEN1, ITGAE, IFI30, PPME1, PITPNB, CD200, ANKMY2, APRT, RPS19, ALDOA, DPP7, PRKCH, SPN, NSUN2, C19orf25, CCL1, RNMT, IGF2R, KIF21B, WDR43, CORO1C, KHSRP, MAN2C1, ZNF622, EIF4ENIF1, ZMIZ1, IDI1, TAP2, ATP13A1, GRK2, FYB1, DOCK10, PSAT1, LLPH, RTN4, SHMT1, UBASH3B, TMOD3, YWHAE, CC2D1A, MTHFD1, LXN, ARRDC1, COPS4, PAICS, CPSF1, RSL1D1, H1-2, AKR1D1, DARS2, NPLOC4, DNAJC11, ATM, RRP12, DDX3Y, HMGCS1, CHM, PRPF19, COG3, ENDOD1, FABP5, ATP6V0E1, NACA, DNAJA3, NAGA, UBL5, EBP, PTBP1, RGS10, ZCCHC8, ISCA2, HELB, FAU, MYL12A, NONO, RRP1B, S100A4, PGK1, LYZ, TRMT1L, IRF2BP2, PAK1IP1, STIM1, H6PD, EIF1AY, IKZF4, RPL39, ATP6V1A, APPL1, PTPN1, LAT, FHL3, SRPK2, SLC25A12, SNRNP200, DESI1, LSM8, TAP1, RPL14, LCK, NUP35, RIF1, KLHL22, DDX39B, ATP2B1, PPP1R9B, MCAT, INF2, TRIAP1, TPRG1L, RPN2, DBNL, METAP1, NOP2, ARL3, SHARPIN, CBFB, LUC7L, NDUFA3, HLA-DQA1, IRF2BPL, WDR4, ACOT7, RBM14, NUP155, MVP, EPB41, RPS15A, CYTH4, THRAP3, IQGAP2, MARCKSL1, MAP7D1, DENND2D, SKAP1, COMT, RAB8B, PTPA, SRSF1, NOP58, UNC119B, HNRNPC, CTPS2, ALAD, HYCC1, SNX2, HNRNPA2B1, SEC23IP, CRABP2, TBCE, GOSR2, TBC1D10C, USP24, PREX1, EXOSC7, WASF2, GAA, PCNP, AARS1, EIF2B2, EMC1, CCNA2, BASP1, PRAF2, MTHFD2, APEX1, UBAC1, PPAN, ADSL, MRRF, DDT, ARID1A, GALNT2, LUC7L3, EIF3D, GFPT1, GLB1, UPP1, PTK2B, NIPSNAP2, IKBKG, PFN2, TXLNA, POLR1C, AFG3L2, MYCBP2, GTF2I, LARP4, KYNU, UBE2O, MAIP1, ROMO1, DDX6, ATG12, ANXA7, GTPBP4, ZC3H11A, SIRT2, ACADL, DCUN1D1, DHPS, TYMS, RHOA, TPX2, CLPP, ALDH9A1, DIS3, NDUFA5, FTO, DGAT1, LDHB, RCN1, OPA1, MBOAT7, GPD1L, UST, UFC1, KDM3B, FLAD1, HIBCH, LDLRAP1, ARSB, SAMSN1, CSRP1, TMED9, CD69, DFFB, VRK1, UBE2N, MRGBP, SNRPD2, RPL38, ATP6V1E1, TUFM, KCNAB2, NOC4L, HPF1, MAN1A1, PRP4K, PLAC8, NEDD8, GYS1, DCTN4, TMEM70, QTRT2, PES1, AATF, DDB1, DIAPH1, NUCLEOLIN, TOE1, GPHN, GEMIN5, MTA2, PRPF38B, ELP4, NUCB2, GMIP, RAB2A, AAK1, CMAS, EIF2B4, DNAJC2, ARHGAP12, HSPA14, SH3KBP1, WDR6, ACAT2, NCAPD3, PDE5A, IMPA2, PTGES3, DPP3, SIGIRR, SREK1, SIKE1, ERGIC1, UTP14A, CHMP4B, BRD2, RPL6, IPCEF1, BOP1, COX17, RWDD4, LZTFL1, NKIRAS2, USP14, ALG5, PLEKHF2, ENO1, SOD2, NCSTN, H2AZ2, MECP2, PAXX, SLC50A1, SNX12, RFC2, SCAF8, PSMA6, MTCH2, WARS1, VMP1, TOP2A, ANAPC7, CDK9, SLC4A2, RAB1B, NIF3L1, NUSAP1, LAP3, CORO1A, SSR3, TIMM50, LCP1, COG1, ATP1B1, DOK1, BRD8, RBBP5, VAV1, KCTD12, DTX3L, MT-CYB, DPYSL2, DGKA, SCIN, PPA1, TMX3, MTR, TXNDC5, GLRX, COMTD1, PLK1, LNPEP, NSMAF, FASN, ALDH6A1
